Paper: PMC9554453
Source: Rummagene, which extracts columns of genes from supplementary tables. Genes are given as human symbols even where the study used another organism, and not in the table's order.

Column: CAM4-11-3643-s007.xlsx-Table_1-Table_S3_List_of_mRNAs_directly_regulated_by_hnRNP_G-T
Caption: functions of which have already been reported, were selected for the following experiments (Table **S3**)  Table S3  Click here for additional data file
Genes (201): ABCA2 ABITRAM ADAMTS7 AGO2 AGRN AHRR ANO8 ANO9 ARHGAP8 ARID1A ARL16 ARMC3 ARVCF ATG16L2 B4GALT6 BAHCC1 BCAM BCOR BCS1L C17orf67 C1QTNF6 C1orf162 CALD1 CBLC CCDC136 CCDC57 CCNE2 CCNJ CDH24 CDK10 CDK11A CDK11B CENPT CEP170B CHD5 CILK1 CIPC CLDND1 CLSTN3 COL27A1 CPNE7 CROCC CYP1A1 CYP26B1 CYP4F11 DAB2 DIP2C DOC2A DOC2B DRC4 EIF5A2 ELK3 EMC9 EML6 ENO3 EOGT EPHA10 FAM156B FGFR1 FLNB FOXD4 GABRE GABRQ GAN GDA GDPGP1 GGA1 GLI4 GNB1L GNB3 GOLGA1 GORASP1 HAPLN3 HGH1 HIVEP3 HSD11B2 HYAL3 IL18BP INPP5E IRAG1 ITPR3 KCNQ4 KCTD15 KIFC2 KIRREL1 KLHL17 KRI1 KRT15 KRTAP4-7 LAMA5 LENG8 LRP4 LRP8 LRRC56 LRRC58 LTO1 LZTS2 MAPK12 MAPK15 MAPK8IP3 MATN2 MEGF8 MICAL1 MID1 MIGA2 MMRN2 MPRIP MTCL1 MTCL2 MYH3 MYT1 NBEAL2 NES NLGN2 NPDC1 NPIPB3 NPR2 NUP54 PALM2AKAP2 PAPLN PASK PCDH7 PCED1A PDLIM5 PEAR1 PEG10 PIDD1 PITPNM2 PKD1 PLEKHG3 PLEKHG4 PLEKHG5 PLXNA1 PLXNB1 PMFBP1 PRR22 PRRT3 PRSS22 PSMC3IP PTPN14 PYGO1 RNASEH2C RNF207 RPGRIP1L SCN5A SGSM2 SH2B1 SHANK3 SHFL SHROOM3 SLC17A9 SLC23A2 SLC26A11 SLC37A1 SLC38A7 SLC45A3 SLC4A11 SMAD5 SMARCC1 SNAPC4 SPAG1 SPAG4 SPECC1 SPPL2B STX16 SV2A SYNJ2 SYT7 TACC1 TAF1C TBC1D2 TCHP TCP11L1 TERT THAP8 THSD4 TJAP1 TMEM245 TMEM44 TMUB2 TNFRSF25 TNRC18 TRABD2A TRIML2 TTLL3 ULBP3 UNC13A UPP1 VASH1 VASH2 WNK4 YJU2B ZBTB37 ZDHHC11 ZDHHC6 ZDHHC8 ZGPAT ZNF184 ZNF251 ZNF276 ZNF341

Column: CAM4-11-3643-s005.xlsx-Supplementary_Table_2-Table_S2_List_of_mRNAs_regulated_by_hnRNP_G-T
Caption: in hnRNP G‐T‐downregulated cells (absolute value of fold change, >4, p < 0.01) (Table **S2**)  Table S2  Click here for additional data file
Genes (1769): ABCA2 ABCA7 ABCB8 ABCC3 ABCD1 ABHD16B ABHD17A ABHD2 ABITRAM ABL1 ABRACL ABT1 ACAD9 ACADS ACD ACLY ACOT11 ACOX2 ACSF3 ACTN4 ACTR3C ADAM11 ADAM8 ADAMTS10 ADAMTS7 ADAP1 ADCY3 ADCY7 ADD3 ADM5 ADORA2A ADRA2B ADRA2C ADRM1 AFAP1L1 AGAP3 AGO2 AGRN AHCY AHDC1 AHRR AHSA1 AK7 AKAP17A AKAP8 AKNA AKR1E2 AKR7A2 AKT1 AKT3 ALDH16A1 ALDH4A1 ALDH5A1 ALG10 ALG12 ALKBH7 ALPL AMDHD2 AMH AMIGO2 AMOTL2 AMT ANAPC11 ANAPC15 ANAPC2 ANGPTL4 ANKLE1 ANKRD13B ANKRD30BL ANKRD34A ANKRD39 ANKRD40 ANKRD9 ANKS6 ANO8 ANO9 ANTKMT ANXA11 ANXA2 AP2S1 AP5Z1 APBA2 APBA3 APBB1 APH1A APMAP APOL2 APRT ARF5 ARFRP1 ARHGAP23 ARHGAP4 ARHGAP40 ARHGAP45 ARHGAP8 ARHGEF10L ARHGEF16 ARHGEF17 ARHGEF18 ARHGEF37 ARHGEF40 ARID1A ARID5A ARL1 ARL16 ARMC3 ARMC5 ARMC6 ARMC9 ARPC1B ARRDC1 ARSJ ARVCF ASAP2 ASIC3 ASPNAT ASPSCR1 ATAD3A ATAD3B ATG101 ATG16L2 ATN1 ATP13A1 ATP13A2 ATP2A1 ATP2A3 ATP5F1D ATP5MC1 ATP5MC2 ATP6V1F AURKAIP1 AVPI1 AXL B3GAT3 B3GNT7 B4GALNT4 B4GALT2 B4GALT6 BAD BAG3 BAHCC1 BATF3 BBLN BBS1 BCAM BCAN BCAR1 BCAR3 BCKDK BCL2 BCL2L1 BCL2L12 BCL3 BCL9L BCOR BCS1L BHLHA15 BICDL2 BIN1 BIN3 BLVRB BMP1 BMP8A BMP8B BOP1 BPNT2 BRAT1 BRD4 BRI3 BRPF3 BRSK1 BTBD1 BTBD2 BTBD3 BTN1A1 C11orf24 C12orf57 C12orf75 C17orf67 C19orf25 C19orf33 C1QL4 C1QTNF1 C1QTNF6 C1RL C1orf159 C1orf162 C2CD4C C3orf80 C8orf82 CA11 CA13 CABLES2 CACNA1D CACNA1H CACNA1I CACNA2D2 CACNB3 CACTIN CALD1 CALR3 CAPN1 CAPN15 CAPN5 CARD10 CARD9 CARHSP1 CARMIL3 CASKIN1 CASKIN2 CASZ1 CATSPER1 CAV2 CAVIN3 CBARP CBL CBLC CBX4 CCDC102A CCDC124 CCDC136 CCDC137 CCDC142 CCDC148 CCDC157 CCDC3 CCDC57 CCDC69 CCDC78 CCDC85B CCDC85C CCDC9 CCHCR1 CCL26 CCN1 CCND1 CCND3 CCNE2 CCNJ CCNO CD22 CD276 CD2AP CD2BP2 CD320 CD68 CD9 CD99 CDC25B CDC37 CDC42EP1 CDC6 CDH24 CDH3 CDK10 CDK11A CDK11B CDK5 CDKL5 CDS1 CDT1 CEBPA CEBPB CEL CELF5 CELSR1 CEND1 CENPB CENPT CENPV CEP170B CEP19 CES3 CFAP263 CFAP410 CFAP45 CFP CGB1 CGN CHAF1A CHAF1B CHCHD6 CHD5 CHID1 CHLSN CHMP6 CHPF2 CHST11 CHST12 CHST14 CHST7 CHTF18 CHURC1 CIAO2B CIB2 CILK1 CILP2 CIMAP1B CIMAP3 CIMIP2B CIPC CISD3 CITED2 CKB CKLF CLASRP CLCF1 CLDN4 CLDND1 CLEC2L CLIC3 CLIP3 CLK2 CLMB CLPB CLSTN3 CLTB CLU CNOT3 CNPY2 COA4 COL11A2 COL16A1 COL18A1 COL27A1 COL6A1 COL6A2 COL7A1 COL9A3 COLGALT1 COMMD4 COMTD1 COQ8B CORO1B CORO2B CPNE2 CPNE7 CPSF1 CPT1C CPZ CRACR2A CRADD CRIM1 CRIP2 CRISPLD2 CROCC CSF1 CSF3R CSNK2A1 CSPG4 CSPG5 CSRNP1 CST6 CSTA CSTB CTDSPL CTSD CTTN CTU2 CUEDC1 CUTC CXCL16 CYB5D1 CYB5R5 CYBA CYP1A1 CYP24A1 CYP26B1 CYP2D7 CYP4F11 CYP4F22 DAB2 DAB2IP DAGLA DAPK2 DAPK3 DBP DCAF15 DCAF5 DCAKD DCDC2B DCPS DCTD DCTPP1 DCXR DDR1 DDRGK1 DDX49 DDX51 DEDD2 DEGS1 DENND4B DGCR6L DGCR8 DHCR7 DHPS DHRS3 DHX30 DHX34 DHX58 DIP2C DIRAS1 DISP3 DLGAP4 DLK2 DLX2 DMD DMPK DMTN DMWD DNAJB1 DNAJB4 DNAJC11 DNAJC17 DNAJC4 DNASE1L1 DNASE1L2 DNM2 DOC2A DOC2B DOHH DPP7 DRAP1 DRC4 DRICH1 DUS3L DUSP2 DUSP5 DVL1 DVL2 DYNC2I2 DYNLT3 E2F1 E4F1 ECHS1 ECI1 ECSIT EEF1D EEF2 EFCC1 EFR3A EGFL7 EGLN2 EGR4 EHBP1L1 EHD1 EHD2 EIF3B EIF4EBP1 EIF4G1 EIF5A2 EIF6 ELK3 ELMO2 ELOF1 EMC10 EMC7 EMC9 EML6 EMP1 ENDOV ENO3 ENTPD2 ENTPD7 ENTREP3 EOGT EPB41L4B EPDR1 EPHA1 EPHA10 EPHA2 EPHB2 EPHB6 EPN1 EPPK1 EPS8L1 ERCC1 ERF ERGIC3 ESRP2 ESRRA ETFB ETHE1 EVPL EXOSC4 F12 F3 FAAP24 FAHD2A FAIM FAM120AOS FAM131A FAM156B FAM20C FAM222A FAM8A1 FAM91A1 FANCD2OS FARSA FASTK FASTKD5 FBL FBRSL1 FBXL18 FBXL19 FBXO17 FBXO2 FBXO46 FBXW11 FBXW5 FBXW9 FECH FEM1B FER1L5 FEZ2 FEZF1 FGD1 FGF8 FGFR1 FGFR3 FGFR4 FGFRL1 FHOD1 FIBCD1 FIBP FIZ1 FJX1 FKBP8 FKBPL FKRP FLNA FLNB FLNC FLOT1 FLT3LG FNDC10 FNDC3B FNDC8 FOSL1 FOSL2 FOXA3 FOXD2 FOXD4 FOXE3 FOXK1 FOXN3 FOXN4 FOXP4 FOXRED2 FSCN1 FSD1 FSTL3 FURIN FUZ FXR2 FZD7 FZD9 FZR1 GABBR1 GABRE GABRQ GADD45B GADD45GIP1 GAK GAL3ST3 GALNT14 GALNT2 GAN GAS2L1 GATAD2A GDA GDE1 GDPGP1 GET4 GFER GFPT2 GFUS GGA1 GGCT GGN GGT7 GINM1 GINS2 GIPC1 GIT1 GLB1L2 GLCE GLDC GLI1 GLI4 GLIS2 GLT8D2 GLUD1 GMPPB GNB1 GNB1L GNB3 GNGT1 GOLGA1 GOLM1 GOLPH3 GORASP1 GPC1 GPN2 GPR35 GPRC5C GPRIN2 GPS1 GPSM1 GRIN1 GRIN2D GRTP1 GSDMD GSE1 GSS GTPBP3 H2AX H2BC13 H2BC17 H2BC5 H3-7 H3C13 H3C15 HAGHL HAPLN3 HBA1 HCFC1 HCFC1R1 HDAC7 HES4 HEXD HEXIM2 HFE HGH1 HGS HHEX HIGD2A HIRIP3 HIVEP3 HKDC1 HLA-F HMG20B HMGA1 HMOX1 HNRNPUL1 HOMER3 HOXA1 HOXA5 HOXC9 HPCAL1 HPDL HR HRAS HS1BP3 HS3ST1 HSBP1L1 HSD11B2 HSD17B1 HSD17B8 HSPA12B HSPB1 HSPBP1 HSPG2 HYAL3 ICAM1 ICAM5 ID1 ID2 IDH3B IER2 IER3 IER5L IFFO2 IFNGR2 IFT43 IGSF9 IL11RA IL17RA IL18BP IL1RAP IL27RA IL40 ILF2 INCENP INF2 INKA1 INPP5E INPPL1 INSL3 INTS1 INTS11 IRAG1 IRAK1 IRF2BP1 IRF2BPL IRF3 IRF5 IRS1 IRX4 ITGA2B ITGA3 ITGA5 ITGB4 ITGB7 ITPKA ITPR3 JAG2 JAGN1 JPH3 JUN JUNB KCNAB2 KCNB1 KCNC1 KCNC3 KCNG3 KCNH3 KCNK5 KCNN1 KCNN4 KCNQ4 KCP KCTD11 KCTD13 KCTD15 KCTD17 KCTD5 KEAP1 KIAA0040 KIAA0930 KIAA1549L KIF18B KIF26A KIF9 KIFC2 KIFC3 KIRREL1 KLC2 KLF16 KLF4 KLHDC4 KLHL17 KLHL21 KLHL26 KLHL8 KLK8 KPNA2 KRI1 KRT13 KRT15 KRT18 KRT5 KRT7 KRT80 KRTAP4-7 L3MBTL2 LAGE3 LAMA5 LAMB3 LAMC2 LAMC3 LASP1 LAT2 LDHD LEMD2 LENG1 LENG8 LFNG LGALS1 LGI3 LHB LIMD1 LIMS2 LINGO1 LMF2 LMTK1 LMTK3 LNX1 LONP1 LOXL2 LOXL3 LRFN1 LRP3 LRP4 LRP5 LRP8 LRRC14 LRRC24 LRRC45 LRRC56 LRRC57 LRRC58 LRRN2 LRTOMT LRWD1 LSM10 LSM2 LSR LTAP1 LTBP2 LTBP3 LTBP4 LTBR LTO1 LY6E LYPD3 LZTFL1 LZTR1 LZTS2 MACIR MAD1L1 MAEA MAFF MAGOH MAMDC4 MAN2C1 MANEAL MANF MAP1A MAP1S MAP2K2 MAP2K7 MAP3K10 MAP3K11 MAP3K14 MAP3K15 MAP4K2 MAPK12 MAPK15 MAPK8IP3 MARCHF4 MARCKSL1 MARK4 MATN2 MBD3 MCAM MCM5 MCOLN1 MCRIP2 MDGA1 MDP1 MEA1 MEAK7 MED11 MED16 MED22 MED25 MED27 MED29 MED7 MEGF6 MEGF8 MEIS3 MELTF MEPCE METRN METRNL METTL1 METTL26 MEX3A MFGE8 MFSD12 MGAT5 MIB2 MICAL1 MICALL1 MICALL2 MID1 MID1IP1 MIDEAS MIDN MIEN1 MIER2 MIGA2 MIS18A MISP MLLT1 MLST8 MMAB MMP15 MMP17 MMP19 MMP23B MMRN2 MOB2 MORN1 MPG MPRIP MPST MPV17L2 MRAP MRC2 MRM1 MROH6 MROH8 MRPL18 MRPL23 MRPL28 MRPL32 MRPL37 MRPL38 MRPL4 MRPL41 MRPS11 MRPS18A MRPS26 MRPS34 MRTFA MS4A15 MSANTD3 MSLN MSN MSX1 MT2A MTCL1 MTCL2 MTSS1 MTSS2 MUC3A MUTYH MYBL2 MYCBP MYDGF MYEOV MYH14 MYH3 MYH9 MYO1C MYO7A MYPN MYRF MYT1 MZF1 MZT2A MZT2B NAALADL1 NAB2 NACC1 NAGPA NAPRT NAT14 NBEAL2 NCAN NCAPH2 NCDN NCEH1 NCLN NCOR2 NDOR1 NDRG2 NDST1 NDUFA13 NDUFA6 NDUFA7 NDUFB7 NDUFS7 NDUFV1 NECTIN2 NEK7 NELFA NELL2 NES NFATC4 NFIC NFKBIB NFKBID NHERF1 NHERF2 NHSL3 NIBAN2 NIPSNAP1 NIT1 NKD2 NKPD1 NKX2-8 NKX6-1 NLGN2 NLGN3 NMB NME1 NME2 NOC2L NOC4L NOCT NOL3 NOP53 NOPCHAP1 NOS3 NOSIP NOTCH3 NOTUM NPDC1 NPIPB3 NPR2 NPTN NPTXR NPW NR1D1 NR2C2AP NR2E1 NR2F2 NR2F6 NR4A1 NRAP NRAS NRBF2 NRGN NRN1L NSUN5 NT5C NTHL1 NTN1 NTN3 NUAK2 NUDT18 NUDT22 NUDT9 NUMBL NUP54 NWD1 NYAP1 OBSCN ODAD1 OPLAH ORAI1 ORAI2 ORMDL2 OSBPL5 OSGIN1 OSTC OSTM1 OTUD5 OVOL1 OXLD1 P2RX2 P2RY11 P3H2 P3H3 P3H4 PABIR2 PAF1 PAFAH1B2 PALD1 PALM2AKAP2 PALM3 PAM16 PAPLN PARP3 PASK PCDH7 PCED1A PCGF2 PCIF1 PCOLCE2 PDE3A PDGFB PDHX PDLIM2 PDLIM5 PDLIM7 PEAR1 PEG10 PELO PEMT PEX10 PEX11A PFAS PFDN6 PFKFB3 PFKP PFN1 PGAP3 PGAP6 PGGHG PGRMC1 PHLDB1 PHRF1 PIDD1 PIGQ PIH1D2 PIK3CD PILRA PIM3 PIN1 PIP4K2C PIP5KL1 PITPNM1 PITPNM2 PITX1 PKD1 PKD1L2 PKM PKMYT1 PKN1 PKN3 PKP3 PLA2G10 PLAC1 PLAT PLAU PLAUR PLCB3 PLEC PLEKHB1 PLEKHD1 PLEKHF1 PLEKHG2 PLEKHG3 PLEKHG4 PLEKHG5 PLEKHH3 PLEKHN1 PLIN2 PLOD1 PLOD3 PLSCR3 PLXNA1 PLXNB1 PMFBP1 PMVK PNKP PNPLA2 PNPLA5 PNPLA6 POFUT2 POGK POLD1 POLR1B POLR2E POLR2J POLR3K POU3F1 PPL PPP1CA PPP1R12C PPP1R13B PPP1R13L PPP1R16A PPP1R26 PPP1R37 PPP1R9B PPP2R2C PPP2R2D PPP5C PPP6R2 PRAG1 PRCC PRDX2 PRDX5 PRF1 PRIMA1 PROB1 PROCA1 PROSER2 PRPF38A PRR12 PRR22 PRR7 PRRT2 PRRT3 PRRT4 PRSS22 PRSS3 PRSS8 PRX PRXL2B PSD PSMA7 PSMB10 PSMB3 PSMC3IP PSMC5 PSMD8 PSMG3 PSORS1C1 PTDSS2 PTGES2 PTK7 PTOV1 PTP4A3 PTPN1 PTPN14 PTPRF PTPRS PTRH1 PUF60 PUS1 PVR PWP2 PXDC1 PXN PXYLP1 PYCR1 PYCR3 PYGM PYGO1 QSOX2 QTRT1 RAB11B RAB11FIP3 RAB12 RAB18 RAB27B RAB36 RAB3IL1 RABL2A RABL6 RAC2 RACGAP1 RADIL RAMAC RAMP1 RANGAP1 RAP1GAP RAPGEFL1 RAPSN RARA RASA4 RASGRP2 RASSF7 RBM10 RBM14 RBM38 RBM42 RBM8A RCBTB2 RCC1 RCOR2 RECQL4 RELB REPIN1 REX1BD RFNG RFX1 RGS19 RGS9 RHBDD3 RHOT2 RHPN1 RHPN2 RILPL1 RIN1 RIPOR1 RITA1 RMDN3 RMND5A RNASEH2C RNASET2 RNF167 RNF207 RNF208 RNF223 RNF31 RNF39 RNPEPL1 RNPS1 ROR1 RPAP1 RPGRIP1L RPL18 RPL18A RPL29 RPP21 RPS10 RPS12 RPS15 RPS17 RPS19BP1 RPS6 RPS6KL1 RPS7 RPS9 RPTOR RPUSD1 RPUSD2 RRM2 RRP7A RSAD1 RTCA RTKN RTL6 RTN2 RTN4RL1 RTN4RL2 RUNDC3A RUSC1 RXYLT1 S100A14 S100A16 S100A3 S1PR5 SACK1D SACK1G SACK1H SAFB SAMD10 SAMD14 SAMD4B SAPCD2 SARDH SART1 SART3 SBF1 SCAMP4 SCAND1 SCARA3 SCARB1 SCN5A SCNM1 SCNN1A SCRIB SCRN2 SCTR SCYL1 SDC3 SDF2 SDHA SDHB SDR16C5 SDR39U1 SEC13 SECTM1 SELENOH SEMA3F SEMA6B SEMA6C SEMA7A SEPTIN4 SEPTIN9 SERINC2 SERPINE1 SERPINH1 SETDB1 SF3A2 SF3B4 SFN SGSM1 SGSM2 SGTA SH2B1 SH2B2 SH2B3 SH2D5 SH3BGRL2 SH3BGRL3 SH3BP2 SH3GLB2 SH3RF2 SH3TC1 SHANK1 SHANK3 SHARPIN SHB SHC1 SHFL SHISA8 SHROOM1 SHROOM2 SHROOM3 SIGIRR SIGLEC10 SINHCAF SKOR1 SLC10A3 SLC10A4 SLC12A7 SLC16A13 SLC16A3 SLC16A5 SLC16A8 SLC17A9 SLC19A1 SLC20A1 SLC23A2 SLC25A10 SLC25A11 SLC25A22 SLC25A35 SLC26A11 SLC29A1 SLC29A4 SLC2A3 SLC2A4RG SLC35F6 SLC37A1 SLC38A10 SLC38A3 SLC38A7 SLC39A13 SLC39A14 SLC40A1 SLC41A1 SLC43A2 SLC44A2 SLC44A3 SLC45A1 SLC45A3 SLC48A1 SLC49A3 SLC4A11 SLC4A2 SLC4A3 SLC52A2 SLC5A5 SLC61A1 SLC66A1 SLC66A2 SLC67A1 SLC6A16 SLC6A17 SLC75A1 SLCO4A1 SMAD5 SMAD7 SMAGP SMARCC1 SMG6 SMIM26 SMIM29 SMO SMPD1 SMPD4 SNAI3 SNAP47 SNAPC2 SNAPC4 SNAPIN SNED1 SNRPB SNU13 SNX8 SNX9 SOCS3 SOCS7 SOD1 SORBS3 SPACA9 SPAG1 SPAG4 SPATA20 SPATA2L SPECC1 SPEG SPHK1 SPHK2 SPIN2B SPINDOC SPINT2 SPNS2 SPOCD1 SPPL2B SPR SPSB4 SPTBN2 SPTBN5 SRC SREBF1 SRF SRMS SRPX2 SRRM3 SRRT SSBP4 SSH3 SSTR5 ST14 ST3GAL2 ST3GAL4 STAB1 STAT6 STAU1 STIP1 STK11 STK25 STMN3 STN1 STOML1 STOML2 STON1-GTF2A1L STRN4 STX16 STXBP2 SUGP1 SULT1A2 SULT1A4 SUMO3 SURF1 SUSD1 SV2A SWI5 SYDE1 SYNE4 SYNGAP1 SYNGR2 SYNJ2 SYT12 SYT17 SYT5 SYT7 SYTL3 TACC1 TACO1 TAF1C TAF4 TAF6 TAGLN2 TAMALIN TAOK2 TBC1D2 TBC1D9B TBCB TBKBP1 TBL3 TCF25 TCF3 TCHP TCIRG1 TCP11L1 TCTN2 TDG TEAD3 TECPR1 TEDC1 TEDC2 TEF TELO2 TENT5B TERT TEX19 TEX22 TFDP1 TFR2 TGM1 TGOLN2 THAP12 THAP3 THAP7 THAP8 THBS1 THEM6 THRB THSD4 TIAM1 TIGD5 TIMM23 TIMM44 TINAGL1 TJAP1 TK1 TKFC TLE5 TLNRD1 TM4SF19 TMBIM1 TMC4 TMC6 TMCC2 TMCO4 TMED1 TMEM120A TMEM120B TMEM125 TMEM129 TMEM132A TMEM143 TMEM150A TMEM151A TMEM158 TMEM160 TMEM161A TMEM175 TMEM177 TMEM181 TMEM184A TMEM184B TMEM200B TMEM208 TMEM223 TMEM245 TMEM259 TMEM33 TMEM44 TMEM59L TMEM64 TMEM98 TMT1B TMTC2 TMUB1 TMUB2 TNFRSF12A TNFRSF21 TNFRSF25 TNIP2 TNNI1 TNNT1 TNRC18 TNS2 TNS4 TOE1 TOGARAM2 TOMM40 TONSL TOP1MT TOR2A TOR4A TP53I13 TP73 TPGS1 TPI1 TPM2 TPRN TRABD TRABD2A TRAF1 TRAF2 TRAF3IP2 TRAF7 TRAM1 TRIM14 TRIM25 TRIM39-RPP21 TRIM47 TRIM54 TRIM56 TRIM69 TRIML2 TRIOBP TRIP6 TRIR TRMT2A TRMT61A TRPV3 TSEN34 TSEN54 TSPAN18 TSPAN33 TSPAN9 TSPO TSR3 TSSC4 TST TTLL3 TTPAL TTYH2 TUBA4A TUBB2A TUBB3 TUBB4A TUBB6 TUBGCP2 TULP1 TUSC2 TXNDC5 TXNRD2 TYSND1 U2AF2 UBAC1 UBALD1 UBALD2 UBE2M UBE2Z UBTF UCKL1 UCP3 UFSP1 UGCG UHRF1 ULBP3 UMPS UNC119 UNC13A UNC13D UNC80 UNC93B1 UNK UPB1 UPF1 UPP1 USF2 UVSSA UXS1 VAMP1 VANGL2 VASH1 VASH2 VGF VGLL3 VSIG2 VTA1 VTI1B VWA1 VWA5B2 VWA7 WDFY1 WDR53 WNK2 WNK4 WNT10B WNT3 WNT3A WNT7B WTIP XAB2 XBP1 XKRX XRCC1 XRCC3 XYLT2 YDJC YIF1A YIF1B YIPF2 YIPF3 YJEFN3 YJU2B YPEL3 ZBTB37 ZBTB45 ZBTB46 ZBTB47 ZBTB7B ZBTB7C ZBTB8A ZC3H18 ZC3H3 ZC3H4 ZC3H7B ZCCHC17 ZDHHC1 ZDHHC11 ZDHHC6 ZDHHC8 ZFP36 ZFP64 ZFPL1 ZFYVE27 ZFYVE28 ZGPAT ZMIZ2 ZMYND19 ZNF155 ZNF184 ZNF219 ZNF251 ZNF276 ZNF333 ZNF335 ZNF341 ZNF394 ZNF414 ZNF469 ZNF48 ZNF503 ZNF512B ZNF513 ZNF524 ZNF574 ZNF576 ZNF579 ZNF580 ZNF598 ZNF628 ZNF629 ZNF653 ZNF775 ZNF784 ZNF865 ZSCAN5A ZSWIM9

Column: CAM4-11-3643-s011.xlsx-Supplementary_Table_3-Table_S4_List_of_mRNAs_aberrantly_expressed_in_ZDHHC11-downregulated_cells
Caption: expressed in ZDHHC11‐downregulated cells (absolute value of fold change; >4, p < 0.05) (Table **S4**)  Table S4  Click here for additional data file
Genes (777): A1CF AAK1 ABAT ABCA7 ABHD10 ABI2 ABO ABR ABTB3 ACADSB ACBD4 ACCS ACSS2 ACTR1B ACTR3B ADAM8 ADAMTS10 ADAMTS13 ADAMTS14 ADCY6 ADD3 ADGRA2 ADORA1 ADORA2A ADPRS AFG2A AGER AK8 AKAP3 AKR1E2 AKR7A2 AKR7A3 ALDH1A3 ALDH1L1 ALPK3 AMN AMT ANKDD1B ANKLE1 ANKRD20A1 ANKRD46 ANO9 ANXA6 AP3D1 APBB2 APLF APLN APOBEC3G ARHGAP26 ARHGAP39 ARHGEF25 ARHGEF40 ARMC12 ARMC9 ARNT2 ARPIN ARSA ARSI ART5 ARX ASF1B ATG16L2 ATL3 ATP2A3 ATP6V0A2 ATXN1L AVIL AVL9 B3GNT3 B4GALNT1 B4GALT1 BAHCC1 BAIAP2L2 BBC3 BBS1 BCAN BCKDHA BCL11A BCL6B BMAL1 BMP2 BRCA1 BTBD8 BTG2 C12orf57 C1QTNF1 C1QTNF6 C1RL C2orf68 C6orf58 CAMK2B CAND1 CARD14 CARF CARMIL3 CBLB CBLN3 CCDC116 CCDC125 CCDC136 CCDC24 CCDC40 CCDC61 CCDC92 CCDC9B CCK CCNI CD164L2 CD5 CDC14A CDC42BPB CDH23 CDKN1A CDR2L CDRT4 CDS1 CELF5 CEMIP2 CEP104 CEP19 CEP85L CERK CERKL CFAP119 CFAP43 CFAP46 CFAP54 CHDH CHMP2A CHPF CHST12 CHST14 CHST2 CIITA CIZ1 CLYBL CMPK2 CMTM8 CNPY4 CORO1A CORO2B CPEB2 CPEB3 CPLANE2 CRAT CREG1 CSTB CSTPP1 CUEDC1 CYB561D1 CYB5D1 CYGB CYP24A1 CYP26B1 CYP27A1 CYP2E1 CYP2U1 CYP4V2 DAXX DDX3Y DEPP1 DGKE DHCR24 DHRS11 DHRS3 DHX35 DHX58 DISC1 DISP3 DIXDC1 DLG4 DMBX1 DNAAF5 DNAH6 DNAJC6 DPF3 DUSP18 DUSP2 DYRK3 E2F5 EDA EFCAB12 EFEMP2 EFHC1 EGFR EGR3 EIF4A3 ELAPOR2 ELK4 EME2 ENG ENGASE ENO3 ENOSF1 ENOX2 ENTPD8 EPHB2 EPM2A EPOR EPS15 ERBB3 ERCC6L ERGIC1 ESRRB ETNK2 ETV6 EVI5L EXOC3L1 F10 FAAP24 FADS1 FAM120B FAM167A FAM219B FAS FAXDC2 FBXL20 FBXO24 FBXO27 FBXO34 FBXO48 FBXW5 FBXW7 FGF11 FGFRL1 FKBP1A FMC1-LUC7L2 FOXL1 FOXN4 FRAT1 FRMPD2 FSTL1 FUT1 FXYD5 FZD2 FZD4 GABBR1 GAL3ST3 GALNT3 GARRE1 GATM GEN1 GINS1 GJB5 GLCCI1 GLI1 GLI4 GLRX GM2A GNA12 GNAZ GNG5 GPD1 GPKOW GPRASP3 GPRIN2 GPRIN3 GRHL2 GSTT2 GUCD1 GYS1 H2AX H6PD HAGHL HAX1 HCN4 HDAC3 HDAC5 HES7 HEXIM2 HFE HIC2 HID1 HIPK3 HLA-DMA HMGA2 HMSD HNF4G HOGA1 HOXA1 HPS3 HR HRC HRCT1 HSD17B1 HSF4 HSPA1A HSPA1B HYAL1 HYCC2 HYLS1 ICAM5 IFI30 IFI6 IFIT5 IFT80 IGFLR1 IKBKE IKZF3 IL11 IL11RA IL23A IL27RA ILDR1 INPP5D IQCN IQSEC2 ISOC2 ITGA3 ITGA5 JAK3 JUN KATNB1 KCNAB3 KCNC1 KCNK1 KCNN4 KCNQ1 KCNS3 KCTD16 KCTD2 KDM2B KDM4D KIAA0040 KIAA1671 KIF21B KLF11 KLF15 KLHL10 KLHL13 KLHL15 KLHL23 KLHL24 KLHL27 KLK1 KLK10 KLK5 KLK6 KLRG1 KRABD2 KRT13 KRT15 LAMA2 LAMP3 LCA5L LEMD1 LGALS7B LGI4 LIAT1 LIF LIFR LIN28B LMNTD2 LPIN2 LPIN3 LRG1 LRRC26 LRRC46 LRRC56 LRRC73 LRTOMT LYN LZTS2 MAGEA2 MAGEB17 MAGI1 MAGI2 MAMDC4 MAML3 MAN2B2 MAP3K11 MAP3K14 MAP3K3 MAP6D1 MAPK15 MBIP MBLAC2 MBP MCM3 MDGA1 MDM2 MECOM MELTF MESP2 METTL27 MFSD2B MGAT4B MIDEAS MLLT3 MLXIPL MLYCD MMP19 MMP25 MNMIP1 MOB3B MOB3C MOGS MOSPD3 MPDU1 MPP1 MPP2 MPZ MRC2 MRGBP MRPL10 MSH5 MTMR10 MTOR MTSS2 MUC1 MUC19 MUC6 MXRA8 MYB MYEOV MYLIP MYO9B MYPN MYRF MZF1 NAALAD2 NDRG1 NEIL1 NES NEU1 NFIB NFKBIZ NFYC NHSL3 NICN1 NKX2-1 NKX3-2 NLRC5 NLRP4 NME7 NOL4L NOXA1 NOXO1 NOXRED1 NPHP3 NPPC NRBP2 NRSN2 NTNG2 NUDT16 OAS3 OCEL1 OGDH OPN3 OPRL1 OSTC OXA1L PABIR2 PACSIN1 PADI3 PAN2 PAOX PAQR4 PAQR6 PAQR8 PARP16 PCBP1 PCOLCE PCSK4 PDE2A PDE6C PDE6D PDZD7 PER1 PER3 PEX5L PGGHG PGM2 PHC1 PHLDA3 PHTF2 PITPNM1 PKIA PKN1 PLA2G6 PLCH2 PLEKHG2 PLXNA2 PODXL2 POLDIP2 POLH POLR2C PPARA PPM1J PPM1M PPOX PPP1CB PPP1R11 PPP2R1B PPP2R3B PRDM1 PRICKLE1 PRIM2 PRKCG PROM2 PRPH PRRT1 PRRT2 PSKH1 PSMB8 PSME3IP1 PSORS1C1 PTHLH PTK2 PTPDC1 PTPMT1 PTPN6 PTTG1IP PYCR3 PYGO2 QRICH1 R3HDM1 R3HDM2 RAB26 RAB30 RAB34 RAB39A RAB43 RAB7B RASGRF1 RBM38 RBPMS2 RCC1L RCC2 RCN1 REEP1 RELL1 REPS2 RFESD RGCC RGL3 RGPD2 RHOBTB1 RHPN1 RIBC1 RIMKLA RIMOC1 RINL RIOK1 RNF187 RNF207 RNF215 ROR2 RPL3L RPS6KA2 RPS6KL1 RSAD1 RSPO4 RTBDN RWDD1 SAMD15 SAPCD2 SBF2 SCART1 SCML2 SCN4A SCNN1A SCRN2 SEC14L1 SEC14L4 SEL1L SELENON SEMA4F SEMA7A SEPTIN1 SERPINA5 SERPINF2 SESN1 SESN2 SESN3 SFI1 SGPP2 SH2D5 SH3TC2 SHC2 SHPK SHROOM2 SHROOM3 SIGLEC10 SIGMAR1 SIK1 SIRT3 SIX3 SIX5 SLC10A3 SLC10A5 SLC16A8 SLC1A1 SLC22A31 SLC25A23 SLC25A29 SLC25A42 SLC27A1 SLC27A3 SLC29A3 SLC2A3 SLC2A8 SLC35E1 SLC37A2 SLC44A1 SLC45A3 SLC46A3 SLC49A3 SLC5A10 SLFNL1 SLU7 SLX1A SMAD7 SMARCD3 SMARCE1 SMPD3 SNAPC3 SNPH SNX19 SNX22 SNX29 SOWAHA SOX13 SP2 SP5 SPACDR SPATA17 SPATA6L SPATC1 SPEF1 SPOCK2 SPRING1 SPTBN1 SRMS SRP72 SRPX SRRM2 SSBP2 SSX1 ST3GAL1 ST3GAL5 STARD4 STARD5 STKLD1 STMN1 STX1B SUCO SVBP SWSAP1 SYNE4 SYT17 TACC1 TADA3 TBC1D2B TBC1D3 TBCK TBX6 TCERG1L TCN1 TCP11L2 TCTN2 TEDC2 TEX2 TGFB2 TGFBI THEM6 TIAM1 TIMELESS TIMM23 TIMP1 TINAGL1 TJP2 TK2 TLR1 TLR6 TMC5 TMC6 TMED8 TMED9 TMEM121 TMEM125 TMEM129 TMEM134 TMEM150A TMEM187 TMEM203 TMEM270 TMEM45B TMEM74 TMEM80 TMEM91 TMPRSS6 TMSB15B TMX4 TNFAIP2 TNFRSF10D TNFRSF13C TNFRSF8 TNFSF4 TNS2 TNS4 TOB2 TOMM22 TOMM34 TP53INP1 TRIAP1 TRIM10 TRIM2 TRIM45 TRIM62 TRIM65 TRIM66 TRIM8 TRPC1 TRPT1 TSPAN18 TSPOAP1 TSSK3 TTC7A TTL TTLL13 TTPA TXNDC11 TXNDC5 UAP1 UBAC1 UBC UBE2W UBFD1 UBQLN1 UBQLN2 UBQLN4 UBTD1 UGT8 UMAD1 UNC13D UPK1A UPK3B USH1G UTY VAMP2 VANGL2 VIPR1 VWA5B2 WNK4 WNT6 WNT7B WSB2 YBX2 ZAP70 ZBTB25 ZC2HC1C ZC3H10 ZC3H6 ZDHHC24 ZFP91 ZFPL1 ZFYVE28 ZMYND15 ZNF318 ZNF324 ZNF324B ZNF358 ZNF362 ZNF394 ZNF41 ZNF473 ZNF488 ZNF497 ZNF629 ZNF70 ZNF721 ZNF74 ZNF778 ZNF837 ZNF862 ZNF888
